Paper: PMC3253529
Source: Rummagene, which extracts columns of genes from supplementary tables. Genes are given as human symbols even where the study used another organism, and not in the table's order.

Column: v1.xml-Table_I-Known_Gene_Symbol
Genes (5): PRKAB1 CRKL CDC45 SNAP29 THAP7
